Paper: PMC9120969
Gene lists read by software from the paper's tables and supplementary files (Rummagene). Names were converted to human gene symbols, whatever the organism studied; row order is not kept.

Column: fncel-16-861425.nxml--Unnamed_0
Caption: cutoff value, 95% confidence interval (CI), and sensitivity and specificity values, as shown in **Table 3**  Sensitivity, specificity, cutoff value, and AUC for each candidate biomarkerCATVIMAPPNCAM2NPTXRAPLP1RELNCNTN2NRXN2
Genes (9): APLP1, APP, CAT, CNTN2, NCAM2, NPTXR, NRXN2, RELN, VIM
